Paper: PMC9389340
Gene lists read by software from the paper's tables and supplementary files (Rummagene). Names were converted to human gene symbols, whatever the organism studied; row order is not kept.

Column: Table_2.XLSX-Supplementary_table_2-Unnamed_2
Caption: vs. T3 in these groups again had less effect on the plasma protein levels (**Supplementary Table 2**)  Click here for additional data file
Genes (85): VTN, LYZ, GSN, APOC4, FBLN1, ITIH2, SERPINA5, SELL, C1QA, C1QB, PROS1, APOM, CETP, APOH, CST3, DSG1, PGLYRP2, IGF2, JCHAIN, F2, AZGP1, SERPINA7, ITIH1, LRG1, SERPINA4, SAA4, C4A, TAGLN2, DSC1, BCHE, F11, APCS, F9, SELENOP, ADIPOQ, APOD, F5, CNDP1, BTD, C1RL, CLEC3B, PTGDS, DCD, S100A9, HBB, ORM2, S100A7, PF4, APOE, CASP14, CFHR2, SERPINA6, EFEMP1, GPX3, ACTA1, F12, C8G, IGFBP3, CPB2, C6, SERPINB12, SERPINB3, ACTB, FN1, PROC, IGLL1, CFHR1, S100A8, LUM, ITIH3, JUP, FCN2, ORM1, KNG1, APOA4, LCAT, HABP2, SERPINF2, PRG4, LTF, CDSN, ERN1, B2M, TGFBI, LGALS3BP
